Paper: PMC12663632
Source: Rummagene, which extracts columns of genes from supplementary tables. Genes are given as human symbols even where the study used another organism, and not in the table's order.

Column: main.nxml-Table_3-Wild_chicken_vs_GF
Genes (9): ARL15, BCO2, EGFLAM, FANCC, IL18, PTS, SDHD, TEX12, WDR70

Column: main.nxml-Table_3-Unnamed_2
Genes (9): ADAMTS7, AGTR1, ANKRD55, CPB1, FBXL17, KCNN2, LIFR, NCOR2, PGAP4

Column: mmc5.xlsx-Sheet1-Gene
Genes (11): ADD2, ALX1, BMP3, DNAJB6, LMOD3, MMD, MTSS1, MYL6, OCLN, P2RX2, ZEB1

Column: mmc8.xlsx-Supplementary_Table_S5-GF_PSGs
Genes (70): ACADS, ACE, ADAMTSL3, ADD2, ADK, ATP6V0E2, BMP3, CASZ1, CCDC88C, CDC6, CFH, CNGA4, DACT1, DNAJB6, DTWD2, DUS3L, E2F5, EIF1AY, EPHX4, F5, FANCA, FBXO25, GMEB2, GRB14, HOXD10, IL17C, IL6R, ITGAD, KANK4, KCNK9, LAMB3, LRRC49, MMD, MOCS2, MTR, MZT1, NDUFV3, NEDD4, NRN1, NUTF2, OCLN, PHLDB2, PLA2R1, PLEK, PLEKHH1, PLEKHH2, POGLUT1, PPIL2, RAB44, RIOK3, RPL24, SCAMP3, SH3RF3, SHROOM1, SLC20A2, SLC26A4, SOCS2, SPATA18, SPTSSA, TFAP4, TMEM101, TMEM150A, TMEM94, TRIP11, U2AF1, USPL1, VEGFC, WWC1, ZBTB38, ZNF654

Column: mmc8.xlsx-Supplementary_Table_S5-NF_PSGs
Genes (73): ABRAXAS2, ACOT7, ALX1, ARHGEF3, ASIC1, ATP5MF, BSN, CARD10, CD86, CEP164, CHID1, CISD3, CLCN2, CSF1, DNAJC16, DNAJC17, DTYMK, DZANK1, ELP2, EPCAM, ESF1, FZD4, FZR1, GGA2, GPATCH4, HOXA1, IFT20, IGFALS, KCNS2, KHK, LAMA3, LITAF, LMOD3, MMD, MTERF4, MTSS1, MUC13, MYL6, N4BP2L2, NDUFAF6, NEXMIF, NR5A2, NUTF2, OCLN, P2RX2, PCARE, PKIA, PLEKHH1, PNLDC1, POLR1A, PPP1R13B, QSOX2, REPS2, RGMA, RIPK1, SCAF11, SEC31B, SERTAD2, SHE, SIDT1, SIPA1L1, SLC20A2, STAB1, SUDS3, TMC5, TNFRSF25, TPT1, UTP20, VWF, YPEL4, ZCCHC10, ZEB1, ZP1

Column: mmc8.xlsx-Supplementary_Table_S5-Shared_PSGs_between_NF_and_GF_Chickens
Genes (5): MMD, NUTF2, OCLN, PLEKHH1, SLC20A2
